Paper: PMC6367676
Source: Rummagene, which extracts columns of genes from supplementary tables. Genes are given as human symbols even where the study used another organism, and not in the table's order.

Column: v1.xml-Table_1-Gene
Genes (8): LMNA, MYBPC3, MYH6, MYH7, TNNI3, TNNT2, TPM1, TTN
